Paper: PMC9387559
Source: Rummagene, which extracts columns of genes from supplementary tables. Genes are given as human symbols even where the study used another organism, and not in the table's order.

Column: Supplementary_Data4.xlsx-Table_SⅤ_RNAInter_Database-Unnamed_3
Caption: the patients was 66.5 years (range, 49-79 years). The clinicopathological parameters are summarized in **Table SI**
Genes (135): AGO1, AR, ARID3A, ARNT, ASF1A, BCL3, BHLHE40, BRD4, CBX3, CBX5, CCNT2, CDX2, CEBPA, CEBPB, CEBPD, CHD1, CHD4, CHD8, CTCF, CUX1, E2F4, E2F7, EOMES, EP300, ESR1, EZH2, FOS, FOSL1, FOSL2, FOXA1, FOXA2, FOXC1, FOXM1, FOXP2, GATA1, GATA2, GATA3, GATA4, GATA6, HDAC1, HDAC2, HEY1, HEYL, HIF1A, HIRA, HMGN3, HNF4A, HNF4G, IRF1, IRF4, JUN, JUNB, JUND, KDM1A, KDM1B, KDM5A, KDM5B, MAFF, MAFK, MAX, MAZ, MBD3, MBD4, MEF2A, MXI1, MYBL2, MYC, MYOD1, NANOG, NFIC, NFYB, NKX2-1, NME2, NR2F2, NR3C1, OTX2, PAX5, PBX3, PDX1, PGR, POLR2A, POU5F1, PPARG, RAD21, RB1, RBBP5, RCOR1, REST, RFX5, RUNX1, RUNX3, RXRA, SAP30, SETDB1, SIN3A, SIRT6, SMAD1, SMAD2, SMAD3, SMAD4, SMARCA4, SMC3, SOX17, SOX2, SP1, SPDEF, SPI1, SRF, STAG1, STAT1, STAT3, SUPT20H, SUZ12, TAF1, TAL1, TBL1XR1, TBP, TCF12, TCF21, TCF4, TCF7L2, TEAD1, TEAD4, TP63, TP73, TRIM28, UBN1, USF1, USF2, YY1, ZBTB7A, ZNF143, ZNF217, ZNF384, ZNF598
